Paper: PMC3193026
Source: Rummagene, which extracts columns of genes from supplementary tables. Genes are given as human symbols even where the study used another organism, and not in the table's order.

Column: 1476-4598-10-124-S1.DOC-0-Unnamed_0
Caption: an EZ ChIP™ chromatin immunoprecipitation kit, according to the manufacturers' instruction (Upstate, USA). Briefly, U25**1**  Additional File 1The sequences of the primers  Click here for file
Genes (9): DNMT1, GAD1, H3C6, PCDHA13, PCDHA8, PHOX2B, SIX3, SST, STUB1
